Paper: PMC10327645
Gene lists read by software from the paper's tables and supplementary files (Rummagene). Names were converted to human gene symbols, whatever the organism studied; row order is not kept.

Column: fcvm-10-1202381.pdf-3-Supportive
Genes (6): TTN, VCL, THSD4, CDH2, CAV3, PRDM16

Column: fcvm-10-1202381.pdf-11-GENE
Genes (16): KCNH2, PRKG1, PLN, TGFB2, SCN5A, MYLK, LMNA, FBN1, COL3A1, GLA, LAMP2, TRDN, PRKAG2, GAA, TTR, KCNQ1

Column: fcvm-10-1202381.pdf-12-Gene
Genes (7): LAMP2, KCNH2, LMNA, GLA, RYR2, TTR, FXN
